Paper: PMC3298469
Gene lists read by software from the paper's tables and supplementary files (Rummagene). Names were converted to human gene symbols, whatever the organism studied; row order is not kept.

Column: 1471-2172-13-2.nxml--Assay
Genes (8): CCR1 CCR2 CCR3 CCR5 CCR7 CXCR1 CXCR2 MORF4L2
